Gene lists read by software from the paper's tables and supplementary files (Rummagene). Names were converted to human gene symbols, whatever the organism studied; row order is not kept.

Genes (12): AKAP13, CCDC91, CREM, DNMT1, INHBB, LMO1, NTN1, PEX14, SLC60A2, TARS3, TOP1MT, TRMO
Column: main.nxml--Gene_name_description
Caption: those of relevance to pain pathology, including ELL2, CTD-3179p9.2, ZNF808, SYN3, SOX7, and LRFN5. **Table 5**  Top 20 Differentially Methylated Loci Based on Race-Pain Interaction EffectsPAHELL2–CTD-3179P9.2ZNF808ITGAMSLC2A14SYN3RP11-520H14.1DSCAML1SOX7CAMKK1CNTN2LRFN5MAD1L1USP13PLCH2

Genes (14): CAMKK1, CNTN2, DSCAML1, ELL2, ITGAM, LRFN5, MAD1L1, PAH, PLCH2, SLC2A14, SOX7, SYN3, USP13, ZNF808
Column: main.nxml--Gene_Name_Description

Paper: PMC8885563
